Paper: PMC8058430
Source: Rummagene, which extracts columns of genes from supplementary tables. Genes are given as human symbols even where the study used another organism, and not in the table's order.

Column: Data_Sheet_1.docx-1-Nearest_gene
Caption: larger absolute values for exploration (The detailed information of 38 SNPs was shown in **Supplementary Table 2**)  Click here for additional data file
Genes (28): CYRIB, DYRK1A, C5orf24, UBAP2, MIPOL1, MED12L, RPS6KL1, FBRSL1, ASXL3, SCAF11, UBTF, VAMP4, MEX3C, CAB39L, RIMS1, SPTSSB, PAM, BRIP1, KCNIP3, CLCN3, GBF1, FYN, TRIM40, NOD2, MBNL2, FCGR2A, CD19, CHRNB1
